Gene lists read by software from the paper's tables and supplementary files (Rummagene). Names were converted to human gene symbols, whatever the organism studied; row order is not kept.

Genes (2439): ABCA1, ABCA12, ABCA13, ABCA2, ABCA8, ABCB1, ABCB11, ABCC2, ABCC6, ABCC9, ABCD3, ABCD4, ABCE1, ABCG2, ABHD14A, ABHD14B, ABLIM2, ABTB3, ACACB, ACADSB, ACAP1, ACKR3, ACO1, ACOD1, ACP3, ACP6, ACSL1, ACSM6, ACTMAP, ACTN3, ACTN4, ACTR3B, ADA2, ADAM15, ADAM29, ADAM32, ADAMDEC1, ADAMTS10, ADAMTS12, ADAMTS13, ADAMTS16, ADAMTS17, ADAMTS18, ADAMTS20, ADAMTS4, ADAMTS6, ADAMTS7, ADAMTS9, ADAMTSL2, ADAMTSL3, ADAMTSL4, ADAR, ADCY2, ADCY5, ADCY7, ADCY9, ADCYAP1R1, ADGB, ADGRA2, ADGRF5, ADGRG2, ADGRL1, ADGRL2, ADGRL4, ADGRV1, ADH5, ADK, ADORA3, ADSL, ADSS2, AEBP1, AFAP1, AFF2, AFF4, AFMID, AGAP1, AGBL2, AGO1, AGO3, AHCTF1, AHCYL1, AHDC1, AHNAK2, AHRR, AIRE, AK9, AKAP11, AKAP3, AKAP7, AKAP9, AKNA, AKNAD1, AKT1S1, ALDH2, ALDH3B2, ALDH7A1, ALG1, ALG12, ALG3, ALK, ALKBH7, ALS2CL, AMBP, AMBRA1, AMER1, AMMECR1L, AMOTL2, AMPH, AMY2A, AMY2B, AMZ2, ANK3, ANKFN1, ANKH, ANKHD1, ANKHD1-EIF4EBP3, ANKIB1, ANKRD12, ANKRD17, ANKRD26, ANKRD28, ANKRD34A, ANKRD62, ANKS1B, ANO5, ANP32B, ANXA13, ANXA7, AOAH, AOPEP, AOX1, AP1G1, AP3B1, APC, API5, APLP2, APOB, APOBEC3F, APPL2, AQR, ARAF, ARAP3, ARCN1, ARFGEF1, ARHGAP15, ARHGAP21, ARHGAP22, ARHGAP25, ARHGAP26, ARHGAP27, ARHGAP31, ARHGAP45, ARHGEF10, ARHGEF19, ARHGEF26, ARHGEF28, ARHGEF37, ARHGEF40, ARHGEF7, ARID2, ARID4B, ARL4D, ARMC12, ARMH4, ARSB, ARSF, ASB5, ASH1L, ASNSD1, ASPG, ASPH, ASPM, ASTN2, ASXL2, ASXL3, ASZ1, ATAD2, ATAD2B, ATAD3C, ATAD5, ATG14, ATIC, ATM, ATOSA, ATOSB, ATP10A, ATP11B, ATP13A2, ATP13A3, ATP2A3, ATP2C1, ATP2C2, ATP4A, ATP6V0A1, ATP6V0A2, ATP6V0B, ATP6V0D2, ATP6V1C2, ATP6V1D, ATP8A1, ATP8B1, ATP8B4, ATR, ATRN, ATRX, ATXN2, ATXN7, AVIL, AXDND1, B3GALNT1, B3GALNT2, B3GAT3, B4GALNT3, B4GALT2, B4GALT6, BACC1, BAG5, BAG6, BANK1, BAZ1A, BAZ1B, BAZ2B, BBS2, BCAR1, BCAS1, BCAT1, BCL11A, BCOR, BCORL1, BCR, BDP1, BEND3, BEST4, BICC1, BIRC6, BIVM, BIVM-ERCC5, BLOC1S2, BLOC1S6, BLTP1, BLTP3B, BLVRB, BLZF1, BMAL1, BMP2K, BMPER, BMPR1B, BOLA1, BOP1, BPIFA1, BPIFA3, BPTF, BRAT1, BRCA2, BRD2, BRINP2, BRMS1L, BROX, BRPF1, BRPF3, BSDC1, BSG, BSN, BTAF1, BTBD3, BUD13, C15orf40, C16orf90, C19orf47, C19orf73, C1RL, C1orf54, C1orf94, C2CD2, C2CD3, C2CD5, C6orf62, C7, C8A, C8orf44-SGK3, C9orf152, CA13, CAB39L, CABIN1, CABYR, CACNA1A, CACNA1E, CACNA1S, CACNA2D1, CACTIN, CADPS2, CALB2, CALCR, CALM3, CALR3, CAMK4, CAMKV, CAMTA2, CANT1, CAPN13, CAPN15, CAPRIN1, CAPS2, CAPZA1, CARD10, CARM1, CARMIL1, CARS1, CASP10, CAT, CATSPERD, CATSPERT, CBARP, CBFB, CBLN4, CBX2, CCAR1, CCDC138, CCDC14, CCDC15, CCDC150, CCDC169, CCDC169-SOHLH2, CCDC174, CCDC18, CCDC181, CCDC190, CCDC32, CCDC38, CCDC40, CCDC57, CCDC74B, CCDC88B, CCDC88C, CCER1, CCL11, CCL19, CCL3L1, CCL3L3, CCN1, CCNC, CCNL2, CCNY, CCR6, CCRL2, CCT2, CCT4, CCT8, CD101, CD109, CD1E, CD276, CD37, CD55, CD86, CD99L2, CDC23, CDC40, CDC42BPA, CDC42BPB, CDC6, CDC73, CDH13, CDH23, CDH24, CDH5, CDHR1, CDHR4, CDK2AP1, CDK5, CDKAL1, CDKL3, CDKL5, CDT1, CEACAM16, CEACAM19, CEBPG, CELSR1, CENPF, CENPU, CEP112, CEP120, CEP170, CEP192, CEP290, CEP295, CEP350, CEP43, CEP44, CEP63, CEP70, CEP78, CEP83, CEP85L, CEP89, CEP95, CEP97, CEPT1, CES4A, CFAP161, CFAP20DC, CFAP251, CFAP44, CFAP54, CFAP61, CFAP70, CFAP74, CFAP91, CFH, CFHR1, CGN, CHD1, CHD5, CHD7, CHEK2, CHL1, CHM, CHN1, CHPF2, CHST2, CHST6, CHSY1, CHSY3, CHTF18, CIAO2A, CIB2, CIDEA, CILP2, CIMAP1D, CIMAP3, CIMIP2A, CIROZ, CIT, CKMT2, CLASP1, CLASP2, CLCA2, CLCN1, CLCN4, CLCN6, CLDN20, CLEC12A, CLEC16A, CLEC4G, CLEC6A, CLIC3, CLN5, CLNK, CLRN1, CLYBL, CMBL, CMSS1, CMTM2, CNDP2, CNGA1, CNGA2, CNGB1, CNGB3, CNKSR2, CNN2, CNOT6, CNOT7, CNTD1, CNTN1, CNTNAP1, CNTNAP3B, CNTNAP4, CNTRL, COA1, COL11A2, COL13A1, COL14A1, COL16A1, COL1A1, COL24A1, COL3A1, COL4A2, COL4A3, COL4A4, COL4A6, COL5A1, COL5A3, COL6A3, COL6A6, COL7A1, COL9A2, COMMD7, COPG1, COPS4, COQ5, CORO7, CORO7-PAM16, CPAP, CPB2, CPD, CPEB4, CPLANE1, CPNE1, CPNE5, CPOX, CPS1, CPSF2, CPT1C, CR1, CR2, CREB3L3, CREBBP, CREBRF, CREM, CRIM1, CRLF3, CRMP1, CRNKL1, CROT, CRTC2, CRTC3, CRYGD, CSE1L, CSF3R, CSMD1, CSMD3, CSPG4, CSPP1, CST6, CSTPP1, CTCFL, CTH, CTIF, CTNND2, CTR9, CTTNBP2, CUL7, CWC15, CWF19L1, CXCL12, CXCL9, CXXC5, CXorf58, CYB5R4, CYFIP1, CYLD, CYP26A1, CYP2D6, CYP3A5, CYP3A7, CYP3A7-CYP3A51P, CYP7B1, CYSRT1, D2HGDH, DAG1, DBF4B, DBT, DCAF8, DCP1A, DCT, DCTN4, DCUN1D4, DCX, DDAH1, DDOST, DDX10, DDX24, DDX5, DDX54, DDX60, DENND1A, DENND1C, DENND2C, DEPDC1, DERA, DERL1, DGAT2, DGCR8, DGKH, DHODH, DHRS7, DHRS7B, DHRS7C, DHTKD1, DHX57, DHX58, DHX8, DIP2B, DIP2C, DISP2, DISP3, DLAT, DLG1, DLL3, DMAC2L, DMD, DMRT2, DMTN, DMXL1, DMXL2, DNAAF1, DNAAF5, DNAAF9, DNAH10, DNAH11, DNAH14, DNAH17, DNAH2, DNAH3, DNAH5, DNAH7, DNAH8, DNAH9, DNAI1, DNAJA1, DNAJB13, DNAJC13, DNAJC14, DNAJC16, DNAJC18, DNAJC24, DNASE1L1, DNASE2B, DNM2, DNMBP, DOCK1, DOCK7, DOCK8, DOK3, DOP1B, DPH7, DPP10, DPP3, DPP6, DPY19L4, DPYD, DQX1, DRC3, DRC9, DSC1, DSC2, DSCAML1, DSG1, DSG2, DSP, DST, DSTYK, DTL, DUOX2, DUSP19, DUSP21, DUSP28, DVL1, DYDC1, DYDC2, DYNC1H1, DYNC1LI2, DYNC2H1, DYRK4, DZIP3, E2F4, EBF1, EBI3, ECE1, ECPAS, ECT2L, EDC3, EDEM3, EDNRA, EEF1AKMT1, EEF1D, EFCAB12, EFHB, EFNA5, EFS, EFTUD2, EGFR, EGR1, EGR3, EHD1, EHMT2, EIF2AK1, EIF2AK2, EIF2AK3, EIF2B3, EIF3A, EIF3M, EIF4A3, EIF4EBP2, EIF4G1, EIF6, ELAC2, ELF3, ELMOD3, ELN, ELP1, ELP2, ELP5, EMC7, EMC9, EME1, EME2, EMILIN2, EML5, EMSY, ENAH, ENPEP, EP400, EPAS1, EPB41L4B, EPCAM, EPHA10, EPHA8, EPHB1, EPHB6, EPN2, EPRS1, EPS8L3, EPX, ERBB2, ERCC6, ERGIC2, ERI1, ERICH3, ERICH6, ERN1, ERO1B, ERP44, ESPL1, ESRRG, ESX1, ETNK2, ETV2, EVC2, EVI5, EXD3, EXOC4, EXOSC10, EXOSC2, EYS, EZH2, F11, F3, F9, FABP7, FAH, FAM124B, FAM13B, FAM151B, FAM161A, FAM161B, FAM170B, FAM186A, FAM221A, FAM221B, FAM50B, FANCG, FANCI, FANCM, FAP, FARP1, FARP2, FASN, FAT1, FAT3, FBN1, FBN2, FBN3, FBRSL1, FBXL12, FBXO16, FBXO34, FBXO6, FBXO9, FBXW10, FBXW9, FCGR2A, FCGRT, FCHO2, FCHSD2, FCRL3, FEN1, FER, FERMT2, FGD1, FGD3, FGF8, FGFR3, FGR, FHIP2B, FIG4, FIGN, FIGNL1, FKTN, FLG2, FLNB, FLNC, FLOT2, FLRT1, FMN1, FMN2, FMOD, FMR1, FN1, FNDC3A, FNDC3B, FNIP1, FOLH1, FOS, FOSL2, FOXJ2, FOXK1, FOXK2, FOXL2, FOXN1, FOXP2, FPGT-TNNI3K, FRA10AC1, FRAS1, FREM1, FREM2, FREM3, FRMD3, FRMD7, FRMPD1, FRMPD2, FRY, FRYL, FSD1, FSD1L, FSIP1, FSTL3, FSTL4, FTSJ3, FUBP3, FUT8, FXR1, FXR2, FYB1, FZD6, GABRA5, GABRD, GALC, GALK2, GALM, GALNT10, GALNT11, GALNT13, GALNT8, GALNTL5, GAPVD1, GAREM2, GARIN5B, GARNL3, GATA1, GATB, GBF1, GBP6, GBX1, GCA, GCN1, GDA, GDAP1, GDF10, GDI1, GDPD3, GEMIN4, GFM1, GFRA2, GFRAL, GGCX, GGNBP2, GGT7, GHDC, GIN1, GINS1, GIPC3, GJA1, GKAP1, GLI3, GLI4, GLIPR1L1, GLYCTK, GMEB2, GNAO1, GNB1, GNL3L, GNLY, GOLGA3, GOLGA6B, GOLGA8H, GOLGB1, GORASP2, GOT1L1, GPAA1, GPATCH1, GPATCH4, GPC3, GPC5, GPC6, GPI, GPM6A, GPR162, GPR35, GPR39, GPR61, GPRIN3, GPS1, GRB14, GREB1, GRHL1, GRIA4, GRID1, GRID2, GRIN1, GRIN2C, GRIN2D, GRK2, GRM4, GRM8, GSPT1, GSTCD, GTF2I, GTF3C5, GTPBP10, GUCA2B, GYPB, H2BC11, H6PD, HACE1, HACL1, HAPLN3, HAPSTR1, HAUS3, HAVCR1, HCRTR1, HDAC8, HEATR1, HEATR6, HECTD1, HELT, HELZ2, HEPACAM2, HEPHL1, HERC1, HERC2, HERC6, HGD, HGF, HGH1, HHLA1, HIF1A, HIPK4, HIVEP2, HIVEP3, HK2, HLA-F, HMCN1, HMGXB4, HNRNPA1L2, HNRNPH1, HOMER1, HOOK1, HOOK2, HORMAD1, HOXA10, HOXA5, HOXB5, HOXD1, HPGD, HPS6, HPSE, HS3ST4, HSD17B1, HSD17B12, HSD17B8, HSPA4, HSPA5, HSPH1, HYKK, IAPP, IARS2, ICAM3, IDH3A, IDO1, IFFO1, IFI44, IFI6, IFIT1B, IFNGR1, IFT57, IFT70A, IFT74, IFT80, IFT81, IGF2BP1, IGF2R, IGFBP1, IGFBP6, IGFN1, IKBKE, IKZF5, IL10RA, IL13RA2, IL16, IL17B, IL1R1, IL1RAP, IL31RA, IL37, IL5RA, IL6R, ILF3, INA, INAVA, INHBA, INPP4B, INPP5B, INSC, INSRR, INTS10, INTS14, INTS7, IPO11, IPO13, IQGAP3, IQSEC1, IRAK2, IRX1, IST1, ISY1, ISY1-RAB43, ISYNA1, ITFG2, ITGA10, ITGA2, ITGA8, ITGAE, ITGAV, ITGB4, ITIH1, ITPR2, ITSN1, IVL, IZUMO1, IZUMO4, JAK1, JAKMIP1, JAM2, JAM3, JARID2, JCAD, JCHAIN, JMJD1C, KALRN, KANSL1L, KANSL3, KAT6B, KBTBD4, KBTBD7, KCMF1, KCNAB1, KCNAB2, KCND3, KCNG1, KCNH3, KCNH7, KCNK2, KCNK3, KCNK4, KCNT2, KCNU1, KCTD19, KDM2A, KDM4A, KDM4C, KDM4E, KDM5B, KDM6B, KDM7A, KDR, KIAA0319, KIAA0586, KIAA1217, KIDINS220, KIF11, KIF13B, KIF15, KIF18B, KIF1A, KIF1B, KIF20B, KIF21A, KIF21B, KIF27, KIF3A, KIF5B, KIN, KIR2DS1, KIR2DS2, KIR2DS3, KIR2DS5, KIT, KLB, KLHDC7A, KLHL17, KLHL2, KLHL26, KLHL29, KLHL32, KLHL4, KLHL5, KLHL7, KLK1, KLK12, KLK3, KLK4, KMT2E, KMT5A, KMT5B, KNL1, KNOP1, KNSTRN, KNTC1, KPNA5, KPNA6, KREMEN1, KRT17, KRT222, KRT5, KRT76, KRTAP10-6, KRTAP3-1, KRTAP4-12, KRTAP4-2, KSR1, L2HGDH, L3MBTL4, LALBA, LAMA1, LAMA2, LAMA3, LAMB2, LAMB4, LAMP2, LANCL1, LAP3, LARP1, LARS1, LATS2, LBR, LCE2C, LCN12, LCNL1, LCP2, LCT, LDHAL6B, LDLR, LDLRAD2, LDLRAD4, LGALS8, LHCGR, LIG4, LIMS1, LIN28B, LIN54, LIN7A, LINGO4, LIPF, LMAN2, LMNB1, LMTK2, LONP1, LPAR2, LRBA, LRGUK, LRP12, LRP1B, LRP2, LRP3, LRP5, LRP6, LRP8, LRPPRC, LRRC19, LRRC25, LRRC36, LRRC39, LRRC49, LRRC56, LRRC58, LRRC8D, LRRFIP1, LRRFIP2, LRRK1, LRRK2, LSG1, LSM3, LTBP1, LTBP3, LTF, LUC7L3, LYN, LYPD6, LYSMD3, LYST, LZTR1, MACF1, MAD1L1, MAGEA1, MAGEA4, MAGEC2, MAGEC3, MAGEL2, MAGI1, MALRD1, MAML3, MAN2A1, MAN2A2, MANSC4, MAP2K3, MAP2K5, MAP3K19, MAP4K1, MAP4K4, MAPK14, MAPT, MARCKSL1, MARK1, MARK2, MASP2, MAST2, MAST3, MAST4, MATN3, MATN4, MAZ, MBD5, MBIP, MBNL1, MCCC2, MCF2L, MCM4, MCPH1, MCTP1, MCUB, MDGA1, MDM4, MECOM, MED13, MED23, MEF2A, MELTF, METTL1, METTL21A, METTL25, METTL6, MFN2, MIA2, MIB1, MICALL2, MIER2, MIPOL1, MITF, MKLN1, MKNK1, MKNK2, MLF1, MLLT10, MLLT11, MLXIPL, MMP13, MMP21, MMP24, MMP28, MNDA, MOCOS, MORC1, MORC4, MPDZ, MPP4, MRGBP, MRPL4, MRPL46, MRPS15, MRPS5, MRPS7, MS4A2, MSH3, MSH5, MSI1, MSR1, MSRA, MST1R, MSTN, MT1A, MTA1, MTBP, MTCL2, MTDH, MTHFD1L, MTMR4, MTO1, MTOR, MTPAP, MTREX, MTX2, MTX3, MUC12, MUC13, MUC16, MUC17, MUC19, MUC21, MUC3A, MUC4, MUSK, MYBL1, MYBL2, MYBPC1, MYBPC3, MYCBP2, MYH1, MYH14, MYH7B, MYH8, MYO10, MYO15A, MYO16, MYO1C, MYO1F, MYO5A, MYO5C, MYO9A, MYT1, MYT1L, N4BP2, NAA25, NAALADL1, NABP2, NACC2, NALCN, NALF1, NANOG, NAV1, NAV3, NBAS, NBEA, NBPF15, NCAPD3, NCAPG, NCBP1, NCKAP1, NCKAP5, NCOA1, NCOA2, NCOA3, NCOA4, NCOR2, NDE1, NDUFA9, NEB, NEFL, NEK10, NELFCD, NEMF, NEMP1, NEUROD2, NF1, NFASC, NFATC1, NFIL3, NFRKB, NGLY1, NHSL1, NICN1, NIF3L1, NIN, NIPBL, NIPSNAP2, NKAPL, NKX6-2, NLGN1, NLGN3, NLGN4X, NLK, NLRC4, NLRC5, NLRP12, NLRP3, NME8, NMNAT2, NMT2, NNT, NOB1, NOM1, NOP14, NOS1, NPAP1, NPBWR1, NPHS1, NPL, NPRL2, NPVF, NR0B1, NR1D1, NR3C1, NRAP, NRCAM, NREP, NRF1, NRG4, NRP2, NRXN2, NSMCE2, NT5C3A, NT5E, NTMT2, NTN3, NTN4, NUAK1, NUCB2, NUCKS1, NUDCD3, NUDT12, NUGGC, NUMB, NUP214, NUP54, NWD1, OAS3, ODAD3, ODAD4, ODF2, ODR4, OLA1, OR10AG1, OR10K1, OR2AT4, OR2D3, OR2L13, OR2L8, OR2M2, OR4A5, OR4C3, OR4F15, OR51F2, OR52I2, OR52K1, OR56A4, OR5B17, OR5B2, OR6C68, OR6F1, OR8K5, OR9K2, OSBPL3, OSBPL8, OSGIN1, OSTCP2, OTOF, OTOG, OTOP2, OVCH1, OXCT1, P2RX1, P2RX4, P2RY1, P2RY12, P2RY2, P3H2, PABPC4, PADI3, PAH, PAK1IP1, PALB2, PALM, PAM, PANK2, PANX2, PANX3, PAPPA, PAPPA2, PARD6G, PARG, PARN, PARP6, PARP8, PASK, PATL1, PAX3, PAX6, PAXBP1, PBLD, PBXIP1, PCCA, PCCB, PCDH15, PCDH20, PCDHA9, PCDHB1, PCDHB11, PCDHB13, PCDHB2, PCDHGA9, PCDHGB4, PCDHGB5, PCGF5, PCLO, PCM1, PCMTD1, PCNX2, PCNX4, PCSK6, PDE11A, PDE3A, PDE4D, PDE7B, PDE8A, PDHX, PDIA4, PDILT, PDLIM2, PDLIM5, PDP2, PDRG1, PDS5B, PDX1, PDZD8, PEDS1, PEDS1-UBE2V1, PELI1, PER2, PER3, PEX6, PEX7, PFKM, PGAP3, PGD, PGM5, PGR, PHACTR4, PHC3, PHF10, PHF12, PHF13, PHF14, PHF2, PHF20, PHF6, PHKB, PHLPP1, PHTF1, PHYKPL, PI4K2A, PI4KA, PIDD1, PIGA, PIGN, PIGO, PIGT, PIH1D1, PIK3CA, PIK3R1, PIKFYVE, PIP5K1C, PITPNM2, PITRM1, PIWIL2, PIWIL4, PKDREJ, PKHD1L1, PKN3, PKP2, PLA2G12A, PLA2G15, PLA2R1, PLAA, PLAGL2, PLCB1, PLCB2, PLCB4, PLCD3, PLCE1, PLCH2, PLEC, PLEKHA5, PLEKHM1, PLEKHO1, PLK3, PLOD1, PLPP2, PLRG1, PLS1, PLXDC2, PLXNA1, PLXNA4, PLXNB1, PLXND1, PMEL, PMS1, PNMA8B, POGLUT3, POGZ, POLD1, POLE, POLG, POLH, POLQ, POLR1B, POLR3B, POLR3D, POLR3H, POLRMT, POP1, POT1, POTEA, POTEF, POU1F1, POU3F3, PPARGC1A, PPEF2, PPFIA3, PPHLN1, PPM1K, PPP1R10, PPP1R12A, PPP1R13B, PPP1R15A, PPP1R1A, PPP1R42, PPP1R8, PPP2CB, PPP2R2B, PPP2R3C, PPP2R5A, PPP2R5B, PPP2R5D, PPP4R3A, PPP4R3B, PPP4R4, PPP6R2, PPP6R3, PPRC1, PRAMEF10, PRCC, PRDM16, PRDM4, PRDM5, PRDX1, PREX2, PRIM2, PRKACA, PRKAG3, PRKAR2A, PRKDC, PRKG1, PRMT3, PROS1, PROX1, PRP4K, PRPF38A, PRPF39, PRPF40A, PRPF40B, PRPH2, PRR30, PRRC2A, PRRC2B, PRRC2C, PRRG4, PRRX2, PRSS48, PRTG, PRUNE1, PRUNE2, PRX, PSD, PSIP1, PSMA8, PSMD11, PSMD4, PSME3, PTBP2, PTBP3, PTER, PTGR1, PTGS2, PTH1R, PTH2R, PTK6, PTK7, PTPA, PTPMT1, PTPN12, PTPN2, PTPN21, PTPN22, PTPN23, PTPN7, PTPRB, PTPRC, PTPRD, PTPRE, PTPRG, PTPRM, PTPRN, PTPRN2, PTPRU, PTPRZ1, PTRHD1, PUS7, PXDNL, PXN, PYCR2, PYGO1, QSOX2, RAB19, RAB28, RAB31, RAB34, RAB37, RAB3GAP2, RABGAP1, RABL2B, RACK1, RAD17, RAD21, RAD23B, RAD50, RAI1, RAI14, RALY, RANBP17, RANBP6, RAP1B, RASA3, RASAL2, RASD2, RASGEF1B, RASGRF2, RASSF4, RBAK, RBAK-RBAKDN, RBBP5, RBBP8NL, RBL2, RBM11, RBM12, RBM18, RBM20, RBM25, RBM27, RBM33, RBMX, RBPMS, RC3H1, RCC1, RCOR1, RCVRN, REEP4, RELCH, RELN, RERE, RESF1, RETSAT, RFC4, RGP1, RGS1, RGS13, RGS4, RGS7, RGSL1, RHOA, RHOT1, RHPN1, RICTOR, RIGI, RIMS1, RIMS2, RIN3, RITA1, RLIG1, RMC1, RMND5B, RNASEK, RNF103, RNF103-CHMP3, RNF123, RNF145, RNF157, RNF167, RNF17, RNF213, RNF220, RNF32, RNF38, RNPEP, ROBO1, ROBO3, ROCK1, ROCK2, ROR2, RORB, ROS1, RP1, RP1L1, RPAP1, RPAP3, RPE65, RPGRIP1, RPL13A, RPL19, RPL21, RPL23, RPL26, RPL31, RPL4, RPP30, RPRD1A, RPS11, RPS14, RPS24, RPS6KA3, RPS6KB1, RPS6KC1, RRAD, RRAS, RRN3, RS1, RSPO2, RSRC2, RTN3, RTN4, RTN4RL2, RTTN, RUNDC3B, RUSC2, RXFP2, RXFP4, RXRA, RYK, RYR1, RYR2, SAAL1, SAMD4A, SAMD8, SAMD9, SAP30, SARDH, SART1, SATB2, SBNO1, SCAMP1, SCAMP3, SCAND3, SCAPER, SCARB2, SCARF1, SCEL, SCFD1, SCLT1, SCN1A, SCN2A, SCN3A, SCN8A, SCP2, SCRN3, SDC4, SDCCAG8, SDR16C5, SDSL, SEC13, SEC23IP, SEC31A, SEC31B, SEL1L2, SELE, SELENOO, SEMA3A, SEMA3C, SEMA3D, SEMA3G, SEMA4G, SENP2, SENP8, SEPSECS, SERBP1, SERPINB1, SERPINB5, SERPINE1, SERPINE2, SERPINH1, SERTAD4, SETD1A, SETD2, SETD4, SETD5, SEZ6, SEZ6L, SEZ6L2, SF3B2, SFMBT1, SFRP4, SFSWAP, SGK3, SH2B3, SH2D3A, SH2D4A, SH3GL2, SH3RF1, SH3TC1, SH3TC2, SHANK3, SHCBP1L, SHOC1, SHROOM1, SHROOM2, SHROOM3, SHROOM4, SHTN1, SI, SIDT2, SIN3B, SIT1, SKAP1, SLC12A4, SLC12A8, SLC16A9, SLC17A3, SLC18A3, SLC18B1, SLC1A2, SLC22A10, SLC22A11, SLC23A3, SLC24A1, SLC25A13, SLC25A21, SLC25A22, SLC25A33, SLC25A45, SLC26A6, SLC26A8, SLC26A9, SLC28A1, SLC29A2, SLC2A6, SLC33A2, SLC35B1, SLC38A10, SLC38A12, SLC38A2, SLC38A9, SLC39A5, SLC41A3, SLC44A2, SLC44A3, SLC4A10, SLC4A4, SLC4A7, SLC4A8, SLC52A1, SLC52A2, SLC52A3, SLC5A7, SLC5A9, SLC60A1, SLC60A2, SLC66A1, SLC6A12, SLC6A14, SLC6A9, SLCO6A1, SLF1, SLF2, SLIT3, SLK, SLMAP, SMARCA5, SMARCC1, SMC5, SMG1, SMG5, SMOC2, SMTN, SMTNL1, SNCAIP, SNIP1, SNRPC, SNTG1, SNTG2, SNX13, SNX25, SNX29, SOAT2, SON, SORCS1, SORCS3, SORL1, SOS1, SOS2, SOX13, SOX21, SOX5, SOX6, SOX7, SP140L, SPAG16, SPAG8, SPAG9, SPATA16, SPATA20, SPATA25, SPATA7, SPDL1, SPECC1, SPEF2, SPEG, SPG11, SPICE1, SPIDR, SPINT3, SPOCD1, SPOCK2, SPOCK3, SPRED3, SPRY1, SPSB3, SPTA1, SPTAN1, SPTB, SPTBN5, SQLE, SRCAP, SREBF1, SRFBP1, SRGAP2, SRP54, SRPX, SRRM2, SRSF11, SSC5D, SSTR4, SSU72, ST6GALNAC5, ST8SIA1, ST8SIA2, STAB1, STAG1, STARD3, STAT2, STATH, STC2, STIM1, STING1, STON1, STON1-GTF2A1L, STRADB, STRIP1, STT3A, STT3B, STX4, STXBP4, SUCO, SUDS3, SULT1A2, SUMF1, SUPT7L, SUSD2, SUZ12, SYBU, SYCN, SYCP2, SYNC, SYNE1, SYNE2, SYNE3, SYNPO2, SYNPO2L, SYNPR, SYNRG, SYS1, SYT13, SYT6, SYT9, SYTL2, TAB2, TACC2, TACC3, TAF15, TAF1B, TAF3, TAF4, TAF6, TAGLN, TANC1, TAOK1, TAP2, TARBP1, TAS1R1, TAS2R20, TAS2R31, TAS2R45, TASOR2, TBATA, TBC1D10B, TBC1D2, TBC1D22A, TBC1D23, TBC1D25, TBC1D26, TBC1D5, TBC1D8, TBC1D9, TBC1D9B, TBCK, TBK1, TCAIM, TCF25, TCF4, TCF7L2, TCHH, TCHHL1, TCP11L1, TDRD5, TDRD9, TEAD1, TEAD2, TELO2, TENM4, TESK2, TEX14, TEX15, TFB1M, TGFBR1, TGFBR3, TGM1, TGM6, THADA, THEMIS2, THNSL2, THRAP3, THSD1, THSD7A, TIAM2, TIE1, TIGD5, TIMM17A, TIMM23, TIMP2, TIPARP, TIPE3, TJP3, TKT, TLCD1, TLDC2, TLE4, TLL1, TLL2, TLN2, TM6SF2, TM7SF3, TM9SF2, TMC1, TMC7, TMED8, TMEM106A, TMEM117, TMEM131, TMEM132D, TMEM132E, TMEM138, TMEM150A, TMEM156, TMEM161B, TMEM163, TMEM204, TMEM245, TMEM26, TMEM39B, TMEM53, TMEM63A, TMEM64, TMPPE, TMPRSS11F, TMPRSS7, TMTC2, TMX3, TNFAIP3, TNFAIP6, TNFRSF13B, TNFRSF19, TNFRSF4, TNFSF18, TNFSF8, TNKS2, TNNI3K, TOGARAM1, TOGARAM2, TOP1, TOP2A, TOPAZ1, TOPBP1, TOR1AIP1, TOR1B, TPD52L1, TPH1, TPP2, TPR, TRAPPC11, TRAPPC8, TRIM2, TRIM21, TRIM24, TRIM33, TRIM36, TRIM37, TRIM46, TRIM51, TRIM55, TRIM66, TRIM9, TRIO, TRIOBP, TRMO, TRPM2, TRPM7, TRRAP, TSHR, TSHZ2, TSHZ3, TSPAN3, TSPEAR, TSR3, TTBK2, TTC1, TTC19, TTC21A, TTC27, TTC3, TTC8, TTF1, TTK, TTN, TUBB3, TUBB4B, TUBE1, TUBGCP5, TUT4, TVP23C-CDRT4, TXLNG, TXNDC11, TXNDC12, TXNDC15, TXNRD2, TYK2, TYW1, TYW1B, U2SURP, UACA, UBE2D1, UBE2E1, UBE2O, UBE2Q2, UBE2V1, UBR3, UBR5, UBR7, UBXN8, UFSP2, UGT2B17, UHRF2, UIMC1, ULK3, UMOD, UMPS, UNC13C, UNC13D, UNC45B, UNC79, UNC80, UNK, UPF3A, URB1, URB2, UROD, USF3, USH1G, USH2A, USHBP1, USP14, USP19, USP2, USP20, USP22, USP24, USP25, USP27X, USP28, USP32, USP34, USP37, USP38, USP40, USP47, USP7, UTP20, UTRN, VAMP8, VARS2, VAV2, VBP1, VCL, VILL, VKORC1L1, VMO1, VMP1, VN1R2, VNN1, VPS13A, VPS13B, VPS13C, VPS13D, VPS18, VPS33A, VPS37D, VPS41, VPS4B, VSIG10L, VTA1, VWA3A, VWF, WARS1, WDFY3, WDFY4, WDR11, WDR18, WDR25, WDR36, WDR38, WDR49, WDR7, WDR70, WDR72, WDR75, WDR77, WEE1, WIPI1, WNK1, WNK2, WNT2, WRNIP1, WTAP, WWC3, WWP2, XPO1, XPO4, XPO6, XPOT, XRN1, XYLT2, YEATS2, YIF1A, YME1L1, YTHDC2, YTHDF1, ZACN, ZBTB35, ZBTB43, ZC3H12B, ZC3H18, ZCWPW1, ZDHHC13, ZDHHC21, ZFC3H1, ZFHX4, ZFP14, ZFP91, ZFYVE1, ZFYVE9, ZG16, ZGRF1, ZIM3, ZKSCAN1, ZKSCAN5, ZMAT1, ZMIZ1, ZMYM4, ZMYND11, ZMYND8, ZNF100, ZNF107, ZNF169, ZNF205, ZNF208, ZNF219, ZNF251, ZNF253, ZNF256, ZNF264, ZNF267, ZNF274, ZNF280D, ZNF282, ZNF283, ZNF316, ZNF317, ZNF34, ZNF358, ZNF384, ZNF385C, ZNF398, ZNF420, ZNF425, ZNF468, ZNF496, ZNF516, ZNF518A, ZNF534, ZNF552, ZNF606, ZNF608, ZNF623, ZNF626, ZNF629, ZNF646, ZNF681, ZNF682, ZNF684, ZNF69, ZNF728, ZNF772, ZNF804A, ZNF831, ZNF839, ZNF841, ZNF98, ZP2, ZP4, ZRANB3, ZSCAN32, ZSWIM8, ZYG11B
Column: 41467_2022_29655_MOESM5_ESM.xlsx-G-R3-Unnamed_47
Caption: of AKT1 results in a more dramatic reversion of resistance in M-R cells (Fig. **3**)  Supplementary Dataset 3

Paper: PMC9019088 (part 14 of 14)
